Gene lists read by software from the paper's tables and supplementary files (Rummagene). Names were converted to human gene symbols, whatever the organism studied; row order is not kept.

Genes (59): BMP6, KIT, CXCL16, CD40, IFNGR2, NRG2, NOTCH3, INHBB, IL21R, DKK1, PTCH1, CCL26, IL20RA, WNT5A, GLP1R, CCL28, TFRC, LTBP1, IL10RB, HPN, IL4R, ERBB3, NCOA3, EPHB3, RLN1, ITGB8, BCAP31, RET, PRL, IFNAR1, ITPR3, PMCH, FGFR3, ITGA2, NMB, RLN2, PDGFC, NTSR1, PTPN12, WNT4, NPR2, TNFRSF11A, CD44, BRD8, BMP7, SECTM1, MCC, THRB, NR3C1, ACVR2B, PTPRH, IL11RA, CXCL1, FZD5, LRP2, EPHA1, GRN, GMFB, TNFSF15
Column: pcbi.1007344.s019.docx-0-Gene_Symbols
Caption: **S1**  Overexpressed ligands and receptors in PCs inferred from GSE46218 (P-value<0.05).(DOCX)  Click here for additional data file

Genes (43): ZFYVE9, TNFRSF9, ACVR1B, CORT, ACVR2A, MC3R, CSF3, MST1, OSM, CD44, F2R, GOSR1, THRAP3, FLT1, CSF3R, ADIPOR2, CD40, MED17, ERBB4, IL12RB1, IL1A, TNFSF14, CCL7, TGFBR1, IL33R, IL37, CXCL5, GNRH1, PF4, TYMP, PGF, GLP1R, WNT5A, FASLG, FGF18, EGFR, ITGB8, IL1B, EPHA1, FGFR1, IL17A, ROR1, IL18RAP
Column: pcbi.1007344.s020.docx-0-Gene_Symbols
Caption: S1 and **S2**  Overexpressed ligands and receptors in Tregs inferred from GSE38043 (P-value<0.05).(DOCX)  Click here for additional data file

Genes (17): ITGB2, GCG, BMPR2, ANGPT2, VEGFA, NOTCH1, AR, NMB, SDC4, PMCH, TTR, TNFSF10, PTPN14, CNTF, CMTM8, SPP1, TNFSF15
Column: pcbi.1007344.s026.xlsx-LNCAP-LnCAP_W_WO_TAM
Caption: **S1 Data**  The top-ranked enriched ligand or receptor-associated genes in LnCAP, 22RV1, and TAM cells.(XLSX)  Click here for additional data file

Genes (17): TNFSF15, CHGB, TGFB1, DPP4, VEGFA, CRLF1, ADM, EGFR, TNFRSF12A, SPP1, MIF, VTN, EPHB3, CXCR4, RAMP2, AMHR2, TNFSF10
Column: pcbi.1007344.s026.xlsx-22RV1-22RV1_W_WO_TAM
Caption: **S1 Data**  The top-ranked enriched ligand or receptor-associated genes in LnCAP, 22RV1, and TAM cells.(XLSX)  Click here for additional data file

Genes (17): TNFRSF10A, IFNGR2, HGF, FZD6, ITGB5, IL10, CCL20, IL10RB, HBEGF, TNFSF10, TNF, CCL21, CD40, CXCR2, SPP1, CSF1R, PDGFA
Column: pcbi.1007344.s026.xlsx-TAM_LNCAP-TAM_W_WO_LnCAP
Caption: **S1 Data**  The top-ranked enriched ligand or receptor-associated genes in LnCAP, 22RV1, and TAM cells.(XLSX)  Click here for additional data file

Genes (17): TGFBR1, VEGFA, TNF, IFNGR2, ITGA5, IL10RB, CCL20, TNFRSF10A, HGF, IL10, IFNGR1, SPP1, TNFSF10, ITGB5, NOTCH1, IL6R, CXCR4
Column: pcbi.1007344.s026.xlsx-TAM_22RV1-TAM_W_WO_22RV1
Caption: **S1 Data**  The top-ranked enriched ligand or receptor-associated genes in LnCAP, 22RV1, and TAM cells.(XLSX)  Click here for additional data file

Paper: PMC6754164
